Paper: PMC6854708 (part 8 of 17)
Source: Rummagene, which extracts columns of genes from supplementary tables. Genes are given as human symbols even where the study used another organism, and not in the table's order.

Column: 12920_2019_586_MOESM8_ESM.xlsx-gene_by_patient-Unnamed_522
Caption: different sizes of differentially expressed genes for different patients (Fig. 4a and Additional file **8**)  Additional file 8: Table S7. IDASeq analysis
Genes (8): APOL4, UPK1B, HOPX, TK1, TLCD4, ZAP70, EFHC1, TEP1

Column: 12920_2019_586_MOESM8_ESM.xlsx-gene_by_patient-Unnamed_523
Caption: different sizes of differentially expressed genes for different patients (Fig. 4a and Additional file **8**)  Additional file 8: Table S7. IDASeq analysis
Genes (8): CSRP1, ZNF43, NUP62, SLC39A8, TSPEAR, ST8SIA4, SDCBP, TRPC5

Column: 12920_2019_586_MOESM8_ESM.xlsx-gene_by_patient-Unnamed_524
Caption: different sizes of differentially expressed genes for different patients (Fig. 4a and Additional file **8**)  Additional file 8: Table S7. IDASeq analysis
Genes (8): C19orf12, CAPZA2, HCLS1, MRAS, GPX2, DOK3, GRIA3, ARHGAP18

Column: 12920_2019_586_MOESM8_ESM.xlsx-gene_by_patient-Unnamed_525
Caption: different sizes of differentially expressed genes for different patients (Fig. 4a and Additional file **8**)  Additional file 8: Table S7. IDASeq analysis
Genes (8): ID4, APMAP, ARHGEF39, F9, LIF, ALDOA, FCRL1, PGAP2

Column: 12920_2019_586_MOESM8_ESM.xlsx-gene_by_patient-Unnamed_526
Caption: different sizes of differentially expressed genes for different patients (Fig. 4a and Additional file **8**)  Additional file 8: Table S7. IDASeq analysis
Genes (9): SGPP2, PHLDA1, MAOA, HEPH, ARHGAP20, MSANTD4, GNG2, PCYT2, PLAUR

Column: 12920_2019_586_MOESM8_ESM.xlsx-gene_by_patient-Unnamed_527
Caption: different sizes of differentially expressed genes for different patients (Fig. 4a and Additional file **8**)  Additional file 8: Table S7. IDASeq analysis
Genes (9): TMEM54, DYNC2H1, PHAF1, EGF, ARFIP2, SYNJ2BP, CSF2RB, PTAFR, CLIC5

Column: 12920_2019_586_MOESM8_ESM.xlsx-gene_by_patient-Unnamed_528
Caption: different sizes of differentially expressed genes for different patients (Fig. 4a and Additional file **8**)  Additional file 8: Table S7. IDASeq analysis
Genes (9): IL21R, CKAP2L, CDK14, FADS1, LAPTM4B, MSI2, POFUT1, NEO1, CXCL11

Column: 12920_2019_586_MOESM8_ESM.xlsx-gene_by_patient-Unnamed_529
Caption: different sizes of differentially expressed genes for different patients (Fig. 4a and Additional file **8**)  Additional file 8: Table S7. IDASeq analysis
Genes (8): AZGP1, WSCD1, FUT9, MAP3K8, IFI27, CYBA, PPP1R1C, SULT1B1

Column: 12920_2019_586_MOESM8_ESM.xlsx-gene_by_patient-Unnamed_530
Caption: different sizes of differentially expressed genes for different patients (Fig. 4a and Additional file **8**)  Additional file 8: Table S7. IDASeq analysis
Genes (9): MX2, MOGAT1, MYO1F, ATP9B, DHTKD1, MAGEA4, F8, ZNF430, TGFBI

Column: 12920_2019_586_MOESM8_ESM.xlsx-gene_by_patient-Unnamed_531
Caption: different sizes of differentially expressed genes for different patients (Fig. 4a and Additional file **8**)  Additional file 8: Table S7. IDASeq analysis
Genes (9): PIWIL4, APOA5, MAOB, NBEA, ENG, RAVER2, PACSIN3, MIDN, HEYL

Column: 12920_2019_586_MOESM8_ESM.xlsx-gene_by_patient-Unnamed_532
Caption: different sizes of differentially expressed genes for different patients (Fig. 4a and Additional file **8**)  Additional file 8: Table S7. IDASeq analysis
Genes (9): FMNL3, GIMAP7, CDC45, SUN2, ADGRF5, RARRES1, GREM1, DERL3, ZNF32

Column: 12920_2019_586_MOESM8_ESM.xlsx-gene_by_patient-Unnamed_533
Caption: different sizes of differentially expressed genes for different patients (Fig. 4a and Additional file **8**)  Additional file 8: Table S7. IDASeq analysis
Genes (9): LAMA5, CHST4, STON1, SYT13, MBLAC2, LCK, EGLN3, ZNF808, DAB1

Column: 12920_2019_586_MOESM8_ESM.xlsx-gene_by_patient-Unnamed_534
Caption: different sizes of differentially expressed genes for different patients (Fig. 4a and Additional file **8**)  Additional file 8: Table S7. IDASeq analysis
Genes (9): SUSD4, NEU1, ZNF845, GXYLT2, ACACB, SCD5, IGSF1, HEATR6, LHFPL6

Column: 12920_2019_586_MOESM8_ESM.xlsx-gene_by_patient-Unnamed_535
Caption: different sizes of differentially expressed genes for different patients (Fig. 4a and Additional file **8**)  Additional file 8: Table S7. IDASeq analysis
Genes (9): ACP3, ACAA2, LARP6, TACSTD2, FAT1, LGI4, TMEM119, KCTD15, SIRT7

Column: 12920_2019_586_MOESM8_ESM.xlsx-gene_by_patient-Unnamed_536
Caption: different sizes of differentially expressed genes for different patients (Fig. 4a and Additional file **8**)  Additional file 8: Table S7. IDASeq analysis
Genes (8): NAT2, PCDH18, CYP17A1, PLCD3, DPYSL5, ZDHHC18, TMIE, GRHL1

Column: 12920_2019_586_MOESM8_ESM.xlsx-gene_by_patient-Unnamed_537
Caption: different sizes of differentially expressed genes for different patients (Fig. 4a and Additional file **8**)  Additional file 8: Table S7. IDASeq analysis
Genes (9): HPN, SCPEP1, IFT70A, ARFGEF3, DPYSL2, CYS1, SERPINE3, NAMPT, ACSL1

Column: 12920_2019_586_MOESM8_ESM.xlsx-gene_by_patient-Unnamed_538
Caption: different sizes of differentially expressed genes for different patients (Fig. 4a and Additional file **8**)  Additional file 8: Table S7. IDASeq analysis
Genes (8): GPM6A, SPP1, ME2, BACH2, PEG3, MAPK4, TRIM5, RTN4RL2

Column: 12920_2019_586_MOESM8_ESM.xlsx-gene_by_patient-Unnamed_539
Caption: different sizes of differentially expressed genes for different patients (Fig. 4a and Additional file **8**)  Additional file 8: Table S7. IDASeq analysis
Genes (9): LGALS3, GBP3, RALGPS2, SSTR5, MRPL15, ENDOD1, CD36, HPSE, GOT2

Column: 12920_2019_586_MOESM8_ESM.xlsx-gene_by_patient-Unnamed_540
Caption: different sizes of differentially expressed genes for different patients (Fig. 4a and Additional file **8**)  Additional file 8: Table S7. IDASeq analysis
Genes (9): TINAGL1, APOBEC3G, GCNT4, CYP2A6, FLRT3, ANGPTL3, TNFRSF11B, GREB1, PLA2G6

Column: 12920_2019_586_MOESM8_ESM.xlsx-gene_by_patient-Unnamed_541
Caption: different sizes of differentially expressed genes for different patients (Fig. 4a and Additional file **8**)  Additional file 8: Table S7. IDASeq analysis
Genes (9): SUGT1, ORC1, LCP2, SHROOM4, GATM, HCAR2, PIGL, HS6ST1, PBLD

Column: 12920_2019_586_MOESM8_ESM.xlsx-gene_by_patient-Unnamed_542
Caption: different sizes of differentially expressed genes for different patients (Fig. 4a and Additional file **8**)  Additional file 8: Table S7. IDASeq analysis
Genes (9): ZNF700, IGFBP7, MYO15B, BCAT1, MGLL, GBP3, FGFR1, REEP1, FURIN

Column: 12920_2019_586_MOESM8_ESM.xlsx-gene_by_patient-Unnamed_543
Caption: different sizes of differentially expressed genes for different patients (Fig. 4a and Additional file **8**)  Additional file 8: Table S7. IDASeq analysis
Genes (9): DAB2, TOX, ARSG, LRRC56, HOXA11, RAP2B, TNFAIP6, ZSCAN1, STAT5A

Column: 12920_2019_586_MOESM8_ESM.xlsx-gene_by_patient-Unnamed_544
Caption: different sizes of differentially expressed genes for different patients (Fig. 4a and Additional file **8**)  Additional file 8: Table S7. IDASeq analysis
Genes (9): HLA-DRB1, TMEM200A, AGTR1, TMSB15B, PARVG, AMBP, VGLL3, ANO4, RABL6

Column: 12920_2019_586_MOESM8_ESM.xlsx-gene_by_patient-Unnamed_545
Caption: different sizes of differentially expressed genes for different patients (Fig. 4a and Additional file **8**)  Additional file 8: Table S7. IDASeq analysis
Genes (9): ETFRF1, PTPRQ, LOC124900286, LAMP5, ALOX5, FILIP1L, RNF150, THOP1, SLC25A45

Column: 12920_2019_586_MOESM8_ESM.xlsx-gene_by_patient-Unnamed_546
Caption: different sizes of differentially expressed genes for different patients (Fig. 4a and Additional file **8**)  Additional file 8: Table S7. IDASeq analysis
Genes (9): POLI, NPAS3, TMPRSS2, USP43, GMIP, CCSAP, LMOD1, CA5A, NLRC3

Column: 12920_2019_586_MOESM8_ESM.xlsx-gene_by_patient-Unnamed_547
Caption: different sizes of differentially expressed genes for different patients (Fig. 4a and Additional file **8**)  Additional file 8: Table S7. IDASeq analysis
Genes (9): DUSP16, MYO1F, CDH7, LRRC37A, OBI1, HLA-DPA1, GNB5, EFNA1, SLC25A51

Column: 12920_2019_586_MOESM8_ESM.xlsx-gene_by_patient-Unnamed_548
Caption: different sizes of differentially expressed genes for different patients (Fig. 4a and Additional file **8**)  Additional file 8: Table S7. IDASeq analysis
Genes (9): SLC5A11, RASD1, NMNAT2, SORBS2, AFMID, EXOSC8, CYP2C18, DNASE1L3, GPM6A

Column: 12920_2019_586_MOESM8_ESM.xlsx-gene_by_patient-Unnamed_549
Caption: different sizes of differentially expressed genes for different patients (Fig. 4a and Additional file **8**)  Additional file 8: Table S7. IDASeq analysis
Genes (9): RUNX1T1, NCKAP1L, GDF15, ARID1A, MAPT, NREP, SLAMF9, RTCB, SYNGAP1

Column: 12920_2019_586_MOESM8_ESM.xlsx-gene_by_patient-Unnamed_550
Caption: different sizes of differentially expressed genes for different patients (Fig. 4a and Additional file **8**)  Additional file 8: Table S7. IDASeq analysis
Genes (9): LPIN1, THBS1, ZNF629, LEF1, KCTD13, PHF14, ADI1, RORC, PLP2

Column: 12920_2019_586_MOESM8_ESM.xlsx-gene_by_patient-Unnamed_551
Caption: different sizes of differentially expressed genes for different patients (Fig. 4a and Additional file **8**)  Additional file 8: Table S7. IDASeq analysis
Genes (8): FADS6, PRLR, EPHA4, BCL2, GRB7, ATP8B4, BMAL1, MME

Column: 12920_2019_586_MOESM8_ESM.xlsx-gene_by_patient-Unnamed_552
Caption: different sizes of differentially expressed genes for different patients (Fig. 4a and Additional file **8**)  Additional file 8: Table S7. IDASeq analysis
Genes (9): PLEKHO1, TSPAN4, PGS1, ODAD2, SLC31A1, DNAJB4, TEAD4, GAPT, PDAP1

Column: 12920_2019_586_MOESM8_ESM.xlsx-gene_by_patient-Unnamed_553
Caption: different sizes of differentially expressed genes for different patients (Fig. 4a and Additional file **8**)  Additional file 8: Table S7. IDASeq analysis
Genes (9): UBXN11, KCNB1, SGK3, UNC5B, ABCC1, GPR65, EVA1A, CALML3, PDX1

Column: 12920_2019_586_MOESM8_ESM.xlsx-gene_by_patient-Unnamed_554
Caption: different sizes of differentially expressed genes for different patients (Fig. 4a and Additional file **8**)  Additional file 8: Table S7. IDASeq analysis
Genes (9): PANK1, RBKS, GIMAP6, TOX3, RAPGEF1, S1PR1, ENPP7, NFIA, KLK1

Column: 12920_2019_586_MOESM8_ESM.xlsx-gene_by_patient-Unnamed_555
Caption: different sizes of differentially expressed genes for different patients (Fig. 4a and Additional file **8**)  Additional file 8: Table S7. IDASeq analysis
Genes (8): SORL1, SNRNP25, CTHRC1, SLC52A3, CDH3, SLC46A1, PRR11, PRKCB

Column: 12920_2019_586_MOESM8_ESM.xlsx-gene_by_patient-Unnamed_556
Caption: different sizes of differentially expressed genes for different patients (Fig. 4a and Additional file **8**)  Additional file 8: Table S7. IDASeq analysis
Genes (9): HOXB6, ZC3H6, RGS16, ZFHX4, MMP11, TNR, OCA2, KIF18B, NPNT

Column: 12920_2019_586_MOESM8_ESM.xlsx-gene_by_patient-Unnamed_557
Caption: different sizes of differentially expressed genes for different patients (Fig. 4a and Additional file **8**)  Additional file 8: Table S7. IDASeq analysis
Genes (9): CD36, GNG11, TLR8, TRIM50, IFT88, NTN4, UQCRQ, IRF6, SLC9D1

Column: 12920_2019_586_MOESM8_ESM.xlsx-gene_by_patient-Unnamed_558
Caption: different sizes of differentially expressed genes for different patients (Fig. 4a and Additional file **8**)  Additional file 8: Table S7. IDASeq analysis
Genes (9): PDS5B, EDNRB, TNXB, SCN8A, ADAMTSL2, DNAJB9, COL6A2, EMP1, ATP9A

Column: 12920_2019_586_MOESM8_ESM.xlsx-gene_by_patient-Unnamed_559
Caption: different sizes of differentially expressed genes for different patients (Fig. 4a and Additional file **8**)  Additional file 8: Table S7. IDASeq analysis
Genes (9): SPRY4, PDGFRB, GOLGA8B, ZNF292, VCF1, SLC25A44, CD86, CFHR4, SOX4

Column: 12920_2019_586_MOESM8_ESM.xlsx-gene_by_patient-Unnamed_560
Caption: different sizes of differentially expressed genes for different patients (Fig. 4a and Additional file **8**)  Additional file 8: Table S7. IDASeq analysis
Genes (9): ESPN, BAG3, RNF6, C3orf52, NDST4, PIPOX, SSH2, HLA-DQB1, CILP

Column: 12920_2019_586_MOESM8_ESM.xlsx-gene_by_patient-Unnamed_561
Caption: different sizes of differentially expressed genes for different patients (Fig. 4a and Additional file **8**)  Additional file 8: Table S7. IDASeq analysis
Genes (9): RETREG1, UBD, SERPINA12, HOXD9, RACGAP1, FILIP1L, WNT5A, CFAP44, CLEC12A

Column: 12920_2019_586_MOESM8_ESM.xlsx-gene_by_patient-Unnamed_562
Caption: different sizes of differentially expressed genes for different patients (Fig. 4a and Additional file **8**)  Additional file 8: Table S7. IDASeq analysis
Genes (9): SNAP25, P2RX7, TSPAN1, UBE2C, GRSF1, CYP2J2, CD151, ZNF16, MX2

Column: 12920_2019_586_MOESM8_ESM.xlsx-gene_by_patient-Unnamed_563
Caption: different sizes of differentially expressed genes for different patients (Fig. 4a and Additional file **8**)  Additional file 8: Table S7. IDASeq analysis
Genes (9): SELP, SHFL, SPIRE2, DPPA4, CACHD1, BICD2, WFS1, TRPS1, EPHB3

Column: 12920_2019_586_MOESM8_ESM.xlsx-gene_by_patient-Unnamed_564
Caption: different sizes of differentially expressed genes for different patients (Fig. 4a and Additional file **8**)  Additional file 8: Table S7. IDASeq analysis
Genes (9): ITGB4, DAB1, LAMC2, ESPN, AGXT2, PROB1, HDAC9, CARD11, AFF2

Column: 12920_2019_586_MOESM8_ESM.xlsx-gene_by_patient-Unnamed_565
Caption: different sizes of differentially expressed genes for different patients (Fig. 4a and Additional file **8**)  Additional file 8: Table S7. IDASeq analysis
Genes (9): NRP2, SYT1, CYP27C1, DNAH5, ZAN, FBLN5, AQP10, TENT5A, KCNK6

Column: 12920_2019_586_MOESM8_ESM.xlsx-gene_by_patient-Unnamed_566
Caption: different sizes of differentially expressed genes for different patients (Fig. 4a and Additional file **8**)  Additional file 8: Table S7. IDASeq analysis
Genes (9): RDX, NDFIP2, FMN1, PGM2, FBLN1, SELENBP1, B3GALT1, GOLM1, CMKLR1

Column: 12920_2019_586_MOESM8_ESM.xlsx-gene_by_patient-Unnamed_567
Caption: different sizes of differentially expressed genes for different patients (Fig. 4a and Additional file **8**)  Additional file 8: Table S7. IDASeq analysis
Genes (9): LRRK1, SEMA6C, SLC22A7, FRY, H2BC11, ENDOD1, IGFBP5, SMO, TDP2

Column: 12920_2019_586_MOESM8_ESM.xlsx-gene_by_patient-Unnamed_568
Caption: different sizes of differentially expressed genes for different patients (Fig. 4a and Additional file **8**)  Additional file 8: Table S7. IDASeq analysis
Genes (9): SDC2, IL1RN, CEP126, CXCL8, AKT3, ITM2A, GNAT1, AFAP1, MMEL1

Column: 12920_2019_586_MOESM8_ESM.xlsx-gene_by_patient-Unnamed_569
Caption: different sizes of differentially expressed genes for different patients (Fig. 4a and Additional file **8**)  Additional file 8: Table S7. IDASeq analysis
Genes (9): MTSS1, WBP4, APOLD1, EEF1A2, ASPHD1, ZNF558, PRXL2A, SASH3, SOX4

Column: 12920_2019_586_MOESM8_ESM.xlsx-gene_by_patient-Unnamed_570
Caption: different sizes of differentially expressed genes for different patients (Fig. 4a and Additional file **8**)  Additional file 8: Table S7. IDASeq analysis
Genes (9): MRPS31, FCGR2A, FGFR1, BCAT1, SYNPO, TMCC1, VWA1, CALCRL, GYPC

Column: 12920_2019_586_MOESM8_ESM.xlsx-gene_by_patient-Unnamed_571
Caption: different sizes of differentially expressed genes for different patients (Fig. 4a and Additional file **8**)  Additional file 8: Table S7. IDASeq analysis
Genes (9): PTPRG, SELE, BACH2, SLCO1B3, TDRD5, TFEC, PHKA2, NT5DC2, ANKRD1

Column: 12920_2019_586_MOESM8_ESM.xlsx-gene_by_patient-Unnamed_572
Caption: different sizes of differentially expressed genes for different patients (Fig. 4a and Additional file **8**)  Additional file 8: Table S7. IDASeq analysis
Genes (9): RGS7BP, SLC9A9, AGPAT4, GSTCD, STAC, BOD1, OLFML2A, SREBF2, WDFY2

Column: 12920_2019_586_MOESM8_ESM.xlsx-gene_by_patient-Unnamed_573
Caption: different sizes of differentially expressed genes for different patients (Fig. 4a and Additional file **8**)  Additional file 8: Table S7. IDASeq analysis
Genes (9): OXCT1, TCF4, NDRG2, TNFRSF19, IGF1, ZNF253, EXPH5, FBLIM1, HEYL

Column: 12920_2019_586_MOESM8_ESM.xlsx-gene_by_patient-Unnamed_574
Caption: different sizes of differentially expressed genes for different patients (Fig. 4a and Additional file **8**)  Additional file 8: Table S7. IDASeq analysis
Genes (9): CCL20, PEMT, ZPLD1, ATOSB, OTUD3, PCDH9, APOF, SLFN12L, IGFBP2

Column: 12920_2019_586_MOESM8_ESM.xlsx-gene_by_patient-Unnamed_575
Caption: different sizes of differentially expressed genes for different patients (Fig. 4a and Additional file **8**)  Additional file 8: Table S7. IDASeq analysis
Genes (8): PPFIA4, NOVA1, PARP8, SMPD1, FLNC, CA12, NAT2, CEACAM1

Column: 12920_2019_586_MOESM8_ESM.xlsx-gene_by_patient-Unnamed_576
Caption: different sizes of differentially expressed genes for different patients (Fig. 4a and Additional file **8**)  Additional file 8: Table S7. IDASeq analysis
Genes (9): C7, FGF7, MYOCD, ABR, SERPINA5, SKIDA1, SCEL, WDR90, BIN2

Column: 12920_2019_586_MOESM8_ESM.xlsx-gene_by_patient-Unnamed_577
Caption: different sizes of differentially expressed genes for different patients (Fig. 4a and Additional file **8**)  Additional file 8: Table S7. IDASeq analysis
Genes (9): UACA, LYPD6B, GJB1, CTBP2, PELI2, PCID2, HECW2, FADS2, FCN2

Column: 12920_2019_586_MOESM8_ESM.xlsx-gene_by_patient-Unnamed_578
Caption: different sizes of differentially expressed genes for different patients (Fig. 4a and Additional file **8**)  Additional file 8: Table S7. IDASeq analysis
Genes (9): DEGS1, MOGAT2, BCL6, DYNC2I1, DKK3, DOCK6, RASSF9, TET3, PTGS1

Column: 12920_2019_586_MOESM8_ESM.xlsx-gene_by_patient-Unnamed_579
Caption: different sizes of differentially expressed genes for different patients (Fig. 4a and Additional file **8**)  Additional file 8: Table S7. IDASeq analysis
Genes (9): TUBB4B, E2F7, BCAN, FLI1, SAMD12, ALDOC, JUN, METTL15, ITGBL1

Column: 12920_2019_586_MOESM8_ESM.xlsx-gene_by_patient-Unnamed_580
Caption: different sizes of differentially expressed genes for different patients (Fig. 4a and Additional file **8**)  Additional file 8: Table S7. IDASeq analysis
Genes (9): FZD4, ALG11, SASH3, SMOC2, STK24, SLC11A1, SERPING1, NR6A1, UBE2V2

Column: 12920_2019_586_MOESM8_ESM.xlsx-gene_by_patient-Unnamed_581
Caption: different sizes of differentially expressed genes for different patients (Fig. 4a and Additional file **8**)  Additional file 8: Table S7. IDASeq analysis
Genes (9): ITGB4, ACADSB, TMEM154, POLR3G, TMC6, SLFN5, HECW2, ZNF844, CNTN1

Column: 12920_2019_586_MOESM8_ESM.xlsx-gene_by_patient-Unnamed_582
Caption: different sizes of differentially expressed genes for different patients (Fig. 4a and Additional file **8**)  Additional file 8: Table S7. IDASeq analysis
Genes (9): SLC68A1, DENND2D, RNF19A, EZH2, GAL3ST1, COL11A1, MST1, KRCC1, CERS4

Column: 12920_2019_586_MOESM8_ESM.xlsx-gene_by_patient-Unnamed_583
Caption: different sizes of differentially expressed genes for different patients (Fig. 4a and Additional file **8**)  Additional file 8: Table S7. IDASeq analysis
Genes (9): PPM1E, HLA-DOA, PPIC, INPP5D, OSMR, PLXNB3, ZNF160, RPS6KA1, CD79A

Column: 12920_2019_586_MOESM8_ESM.xlsx-gene_by_patient-Unnamed_584
Caption: different sizes of differentially expressed genes for different patients (Fig. 4a and Additional file **8**)  Additional file 8: Table S7. IDASeq analysis
Genes (8): SCAMP5, COL4A1, CCL2, SFRP5, TMEM70, CNOT3, RASEF, PRMT6

Column: 12920_2019_586_MOESM8_ESM.xlsx-gene_by_patient-Unnamed_585
Caption: different sizes of differentially expressed genes for different patients (Fig. 4a and Additional file **8**)  Additional file 8: Table S7. IDASeq analysis
Genes (8): MYO6, GLT1D1, CDC23, SKAP2, GCK, CACNA1C, SEPTIN5, ARPC1A

Column: 12920_2019_586_MOESM8_ESM.xlsx-gene_by_patient-Unnamed_586
Caption: different sizes of differentially expressed genes for different patients (Fig. 4a and Additional file **8**)  Additional file 8: Table S7. IDASeq analysis
Genes (9): TES, TDRD3, TMEM154, ATP5F1A, TLR10, ATP6V0D1, SLC38A4, CD14, NRXN3

Column: 12920_2019_586_MOESM8_ESM.xlsx-gene_by_patient-Unnamed_587
Caption: different sizes of differentially expressed genes for different patients (Fig. 4a and Additional file **8**)  Additional file 8: Table S7. IDASeq analysis
Genes (9): PRICKLE1, PLPPR4, MRFAP1L1, PLEKHG3, GPR34, FCRL3, APOBR, SPP1, TCF4

Column: 12920_2019_586_MOESM8_ESM.xlsx-gene_by_patient-Unnamed_588
Caption: different sizes of differentially expressed genes for different patients (Fig. 4a and Additional file **8**)  Additional file 8: Table S7. IDASeq analysis
Genes (9): DENND3, ABCB4, MARVELD3, RPS6KB1, ATP11A, KLHL31, ADGRG7, SIL1, ZNF320

Column: 12920_2019_586_MOESM8_ESM.xlsx-gene_by_patient-Unnamed_589
Caption: different sizes of differentially expressed genes for different patients (Fig. 4a and Additional file **8**)  Additional file 8: Table S7. IDASeq analysis
Genes (8): LRRC19, XPOT, ICOS, SPIRE1, FBXO44, IGF1, TMEM200A, ALPL

Column: 12920_2019_586_MOESM8_ESM.xlsx-gene_by_patient-Unnamed_590
Caption: different sizes of differentially expressed genes for different patients (Fig. 4a and Additional file **8**)  Additional file 8: Table S7. IDASeq analysis
Genes (9): GTF2H5, PLBD1, FYB2, ADAMDEC1, VAC14, TRPS1, RAB19, ALG10B, NXN

Column: 12920_2019_586_MOESM8_ESM.xlsx-gene_by_patient-Unnamed_591
Caption: different sizes of differentially expressed genes for different patients (Fig. 4a and Additional file **8**)  Additional file 8: Table S7. IDASeq analysis
Genes (9): FPR3, PROZ, ZC3H12A, BICC1, AFG2B, WDFY2, TSPAN11, HINT3, GAA

Column: 12920_2019_586_MOESM8_ESM.xlsx-gene_by_patient-Unnamed_592
Caption: different sizes of differentially expressed genes for different patients (Fig. 4a and Additional file **8**)  Additional file 8: Table S7. IDASeq analysis
Genes (8): UGP2, CCDC141, DSEL, ABR, GRK3, PLCB1, ARHGEF7, ZYG11A

Column: 12920_2019_586_MOESM8_ESM.xlsx-gene_by_patient-Unnamed_593
Caption: different sizes of differentially expressed genes for different patients (Fig. 4a and Additional file **8**)  Additional file 8: Table S7. IDASeq analysis
Genes (9): DNM1, TLCD3A, SERPINA11, PYHIN1, CACNG4, PCOLCE, F13B, RNF149, NTRK2

Column: 12920_2019_586_MOESM8_ESM.xlsx-gene_by_patient-Unnamed_594
Caption: different sizes of differentially expressed genes for different patients (Fig. 4a and Additional file **8**)  Additional file 8: Table S7. IDASeq analysis
Genes (9): HNF4G, COX5B, ZNF583, HSD17B13, NOTCH4, FOXH1, ITIH5, LIG4, CENPI

Column: 12920_2019_586_MOESM8_ESM.xlsx-gene_by_patient-Unnamed_595
Caption: different sizes of differentially expressed genes for different patients (Fig. 4a and Additional file **8**)  Additional file 8: Table S7. IDASeq analysis
Genes (9): GIMAP7, MGMT, KCNJ13, MOB3B, ADAMTS12, BID, MYO5A, PLTP, FGL2

Column: 12920_2019_586_MOESM8_ESM.xlsx-gene_by_patient-Unnamed_596
Caption: different sizes of differentially expressed genes for different patients (Fig. 4a and Additional file **8**)  Additional file 8: Table S7. IDASeq analysis
Genes (9): BACE2, PGBD5, RARRES1, ZNF273, RHPN2, FCRL5, PEG3, TMEM200A, BAIAP2L2

Column: 12920_2019_586_MOESM8_ESM.xlsx-gene_by_patient-Unnamed_597
Caption: different sizes of differentially expressed genes for different patients (Fig. 4a and Additional file **8**)  Additional file 8: Table S7. IDASeq analysis
Genes (9): DUSP4, SPSB1, DNMT1, ITGAM, ZNF716, DTX2, DEPP1, TMEM43, NELL2

Column: 12920_2019_586_MOESM8_ESM.xlsx-gene_by_patient-Unnamed_598
Caption: different sizes of differentially expressed genes for different patients (Fig. 4a and Additional file **8**)  Additional file 8: Table S7. IDASeq analysis
Genes (9): SCCPDH, FABP1, DSC2, FKBP10, JUNB, LDB2, UNK, PCDH1, PNMT

Column: 12920_2019_586_MOESM8_ESM.xlsx-gene_by_patient-Unnamed_599
Caption: different sizes of differentially expressed genes for different patients (Fig. 4a and Additional file **8**)  Additional file 8: Table S7. IDASeq analysis
Genes (9): RAC2, POMP, CSTA, HS3ST5, CYP4F22, SLFN11, PTPRM, MOCOS, SNAI2

Column: 12920_2019_586_MOESM8_ESM.xlsx-gene_by_patient-Unnamed_600
Caption: different sizes of differentially expressed genes for different patients (Fig. 4a and Additional file **8**)  Additional file 8: Table S7. IDASeq analysis
Genes (9): ACAT2, HAO2, CFHR2, GPR157, GIMAP5, TJP3, DIRAS3, ASB13, CDT1

Column: 12920_2019_586_MOESM8_ESM.xlsx-gene_by_patient-Unnamed_601
Caption: different sizes of differentially expressed genes for different patients (Fig. 4a and Additional file **8**)  Additional file 8: Table S7. IDASeq analysis
Genes (9): KHDRBS3, KLHL25, LAPTM5, MAGI1, FOXA1, COQ10A, EFEMP1, SIGLEC1, TRERF1

Column: 12920_2019_586_MOESM8_ESM.xlsx-gene_by_patient-Unnamed_602
Caption: different sizes of differentially expressed genes for different patients (Fig. 4a and Additional file **8**)  Additional file 8: Table S7. IDASeq analysis
Genes (9): CYP2A6, FAM107B, PPP4R4, SKA2, ZNF618, AMOTL2, ZNF320, AGL, NUP188

Column: 12920_2019_586_MOESM8_ESM.xlsx-gene_by_patient-Unnamed_603
Caption: different sizes of differentially expressed genes for different patients (Fig. 4a and Additional file **8**)  Additional file 8: Table S7. IDASeq analysis
Genes (9): MLXIPL, ZNF136, RSPO3, CLSPN, PM20D1, KLHL13, PFN2, GALNT18, RASAL3

Column: 12920_2019_586_MOESM8_ESM.xlsx-gene_by_patient-Unnamed_604
Caption: different sizes of differentially expressed genes for different patients (Fig. 4a and Additional file **8**)  Additional file 8: Table S7. IDASeq analysis
Genes (9): ITIH5, WARS1, LIAS, FCGR3A, DLG5, TLR7, KNG1, CXCL1, ENPP4

Column: 12920_2019_586_MOESM8_ESM.xlsx-gene_by_patient-Unnamed_605
Caption: different sizes of differentially expressed genes for different patients (Fig. 4a and Additional file **8**)  Additional file 8: Table S7. IDASeq analysis
Genes (9): RAD18, TMEM45B, NIBAN2, KCNF1, NRM, LSP1, GSTO2, E2F5, DUSP2

Column: 12920_2019_586_MOESM8_ESM.xlsx-gene_by_patient-Unnamed_606
Caption: different sizes of differentially expressed genes for different patients (Fig. 4a and Additional file **8**)  Additional file 8: Table S7. IDASeq analysis
Genes (9): TRIM44, LOXL1, RNASE1, SNRPN, FANCC, SYNGR2, NAA11, B3GAT1, SRPX2

Column: 12920_2019_586_MOESM8_ESM.xlsx-gene_by_patient-Unnamed_607
Caption: different sizes of differentially expressed genes for different patients (Fig. 4a and Additional file **8**)  Additional file 8: Table S7. IDASeq analysis
Genes (9): NTS, TLX2, ALDH1A3, RNF186, USP13, TSPYL2, PROC, PIK3CD, NUDT7

Column: 12920_2019_586_MOESM8_ESM.xlsx-gene_by_patient-Unnamed_608
Caption: different sizes of differentially expressed genes for different patients (Fig. 4a and Additional file **8**)  Additional file 8: Table S7. IDASeq analysis
Genes (9): JAG1, KAZN, AADAC, PTPRR, CD38, ECHDC2, PREX1, PAG1, ARL4C

Column: 12920_2019_586_MOESM8_ESM.xlsx-gene_by_patient-Unnamed_609
Caption: different sizes of differentially expressed genes for different patients (Fig. 4a and Additional file **8**)  Additional file 8: Table S7. IDASeq analysis
Genes (9): GBP1, CCDC183, HNMT, FOXM1, VWA7, BCAS4, ESR1, GRB14, TMEM141

Column: 12920_2019_586_MOESM8_ESM.xlsx-gene_by_patient-Unnamed_610
Caption: different sizes of differentially expressed genes for different patients (Fig. 4a and Additional file **8**)  Additional file 8: Table S7. IDASeq analysis
Genes (9): SOCS2, SEMA3A, MUCL3, ADGRL4, PPM1L, PFKFB2, CNKSR1, ZDHHC7, HSD17B14

Column: 12920_2019_586_MOESM8_ESM.xlsx-gene_by_patient-Unnamed_611
Caption: different sizes of differentially expressed genes for different patients (Fig. 4a and Additional file **8**)  Additional file 8: Table S7. IDASeq analysis
Genes (8): FHAD1, GRINA, KIAA1217, OIT3, PTPN22, CARMIL1, TMSB10, TRIM21
